Paper: PMC12119605
Source: Rummagene, which extracts columns of genes from supplementary tables. Genes are given as human symbols even where the study used another organism, and not in the table's order.

Column: Table1.docx-0-gene
Genes (96): ACSL1, ACTB, ANGPT1, ANKRD28, ANXA1, ARHGAP26, ATP13A3, C5AR1, CABLES1, CALN1, CD109, CFD, CHRM3, CLEC7A, COL24A1, COTL1, CRACD, CRHBP, CRIM1, CRIP1, CST3, CTSS, CXCL8, DACH1, DAPK1, ELMO1, ERG, FCER1G, FCN1, FGD4, FTH1, FTL, FYB1, G0S2, GNAI1, HLA-B, HMGA2, IFI30, IGF2BP2, IL1B, IMMP2L, INPP4B, INPP5D, ITGA9, KYNU, LGALS1, LGALS2, LRBA, LYZ, MECOM, MEIS1, MLLT3, MNDA, MSI2, MSRB3, NAMPT, NFKBIA, NKAIN2, NRIP1, PBX1, PDZD2, PLAUR, PPP1R16B, PTPRD, PTPRM, RAB31, RBM47, RBPMS, RERE, RNF220, S100A10, S100A11, S100A12, S100A4, S100A6, S100A8, S100A9, SAT1, SGIP1, SLC11A1, SLC39A8, SLC8A1, SPTBN1, SRGN, SSBP2, ST8SIA6, TAFA2, TCF4, THBS1, TMSB10, TMSB4X, TNFAIP3, TOX, TYROBP, VCAN, ZNF521

Column: Table1.docx-1-gene
Genes (96): AAK1, ACSL1, ANK3, APBA2, AREG, ARHGAP26, ARL4C, BACH2, BCL11B, BCL2, CAMK4, CD247, CD3D, CD3E, CD3G, CD74, CD96, CNOT6L, CST3, CTSS, CXCL8, EPB41, ETS1, ETV6, FCN1, FGD4, FTH1, FTL, G0S2, GAB2, GSTP1, HDAC9, HLA-DPB1, HLA-DRA, HLA-DRB1, IFI30, IL1B, IL32, IL7R, ITK, KLF2, LBH, LCK, LEF1, LEPROTL1, LGALS1, LGALS2, LRMDA, LTB, LYN, LYZ, MAML2, MEF2C, MNDA, NAMPT, NCOR2, NDFIP1, NELL2, NKAIN2, NOSIP, NRIP1, OXNAD1, PDE3B, PLAUR, PLCB1, PLCL1, PLXDC2, PRKCA, RASA3, RBM47, RCAN3, RNF130, S100A11, S100A12, S100A4, S100A6, S100A8, S100A9, SAMSN1, SARAF, SAT1, SERINC5, SKAP1, SLC8A1, SPOCK2, TC2N, TCF7, THEMIS, TLE5, TNFAIP3, TSPO, TXNIP, TYROBP, VCAN, ZC3HAV1, ZEB2

Column: Table1.docx-2-gene
Genes (97): ACSL1, ACTG1, AOAH, ARHGAP26, ARHGDIB, ARIH1, ATP13A3, ATP2B1, ATP5F1B, C1QTNF4, CLEC11A, CRIP1, CST3, CTSS, CXCL8, DPYD, EEF1A1, EEF1G, EEF2, EGFL7, ENO1, FCN1, FGD4, FXYD5, FYN, G0S2, GAB2, GAPDH, HINT1, HMGA1, HSPA8, HSPB1, IFI30, IMPDH2, JARID2, LDHB, LGALS2, LYZ, MDK, MIF, MNDA, NAMPT, NFKB1, NHP2, NME1, NME2, NME4, NPM1, PHB2, PICALM, PLAUR, PLXDC2, PPIA, PRDX1, PRSS57, PTPRE, QKI, RAB31, RABGEF1, RACK1, RBM47, RPL10A, RPL12, RPL29, RPL3, RPL32, RPL4, RPL7A, RPL8, RPS2, RPS3, RPS3A, RPS4X, RPS5, RPS6, RPSA, S100A11, S100A12, S100A6, S100A8, S100A9, SAMSN1, SAT1, SIK3, SIPA1L1, SLC8A1, SMCHD1, SPINK2, STMN1, TET2, THBS1, TUBA1B, TUBB, TYROBP, VCAN, ZFAND3, ZSWIM6

Column: Table1.docx-3-gene
Genes (93): ACY3, ADA, AFF1, AFF3, ANKRD11, ANXA1, AOAH, ARHGAP25, ARHGAP26, ARHGEF7, ATP13A3, ATP2B1, AUTS2, BCL11A, BLVRB, C5AR1, CBX4, CD79A, CD83, CD99, CFD, CLEC7A, CLNK, CNTNAP2, COBLL1, COL24A1, COTL1, CSF3R, CST3, CTSS, CXCL8, CYFIP2, CYGB, DDIT4, EBF1, FCHSD2, FCN1, FGD4, FTH1, FTL, G0S2, GPCPD1, HIVEP3, IFI30, IGLL1, IL1B, IRF8, JCHAIN, LGALS1, LGALS2, LSAMP, LTB, LYZ, MAN1A1, MEF2A, MME, MNDA, MSI2, MZB1, NAMPT, NEGR1, NFKBIA, PLAUR, PLXDC2, PPP1R16B, RAB31, RERE, RNASEH2B, S100A10, S100A11, S100A12, S100A4, S100A6, S100A8, S100A9, SAMSN1, SAT1, SCN3A, SETBP1, SFMBT2, SIPA1L1, SKAP1, SLC11A1, SRGN, STK32B, STRBP, TCF4, THBS1, TSPO, TYROBP, VCAN, VPREB1, XYLT1

Column: Table1.docx-4-gene
Genes (51): AGO2, ANKRD44, AP1S2, ARPC4, ARPC5, ASAP1, ATP1B3, BOD1L1, BTG1, CALM1, CEP350, COP1, CYTH1, DDIT4, GRB2, HCST, HLA-A, HSP90AB1, IFITM2, ITM2B, JUNB, KLF6, LPP, LRRFIP1, MAX, MBNL1, MBP, MYL12B, MYO1F, NSA2, PHACTR2, PRELID1, PRRC2C, PTPRE, RAB7A, RNF125, RSRC2, SH3KBP1, SNX29, SRSF10, SRSF5, STMP1, TGFBR2, TOP1, TRPS1, TSTD1, TXNIP, TXNRD1, UBL5, WIPF1, ZFAND5

Column: Table1.docx-5-gene
Genes (93): ABCC4, ACSL1, AOAH, ARHGAP26, ATP2B1, C1QBP, CD44, CD52, CD74, CD83, CDK6, CNRIP1, CPA3, CRACD, CRIP1, CSF3R, CST3, CTNNBL1, CTSS, CXCL8, DPYD, EMID1, FABP5, FCER1G, FCN1, FGD4, FOS, FYN, G0S2, GATA2, HDC, HLA-B, HMGA1, HMGB1, HNRNPA1, HPGDS, HSP90AB1, HSPD1, IFI30, KCNQ5, KIT, KLF1, KLF6, LDHB, LGALS2, LMO4, LTB, LYZ, MIF, MNDA, MOB1B, MYB, MYC, NAA38, NAMPT, NFKBIA, NME1, NPM1, NUCLEOLIN, PHTF1, PKIG, PLAUR, PRSS57, PTMA, PTPRE, RAB31, RAN, RBM47, RNF130, RNF149, RYR3, S100A10, S100A11, S100A12, S100A8, S100A9, SAMSN1, SAT1, SERPINB1, SIPA1L1, SLC11A1, SLC24A3, SLC39A8, SLC8A1, SOX4, ST8SIA6, STMN1, STXBP5, THBS1, TMSB4X, TYROBP, VCAN, ZNF385D

Column: Table1.docx-6-gene
Genes (96): ABHD17A, ACSL1, AIF1, ARL4C, BASP1, CALM1, CALN1, CARD11, CCL4, CCL5, CD247, CD7, CD74, CD96, CEMIP2, CLIC3, CST3, CST7, CTSS, CTSW, CXCL8, DDIT4, DUSP2, ETV6, FCN1, FGD4, FGFBP2, FTH1, FTL, G0S2, GAB2, GNG2, GNLY, GP1BB, GZMA, GZMB, GZMH, GZMM, HCST, HLA-DRA, HLA-DRB1, IFI30, IL1B, IL32, INPP4B, JAK1, KLRB1, KLRD1, KLRF1, LGALS2, LINGO2, LRMDA, LST1, LYZ, MATK, MCTP1, MNDA, MSI2, MYBL1, NAMPT, NCALD, NCR3, NKAIN2, NKG7, NRIP1, PLAUR, PLXDC2, PRF1, PYHIN1, RASA3, RBM47, RNF130, RUNX3, S100A12, S100A6, S100A8, S100A9, SAMD3, SAMSN1, SAT1, SKAP1, SLC38A1, SLC8A1, SOD2, SPON2, STAT4, SYNE1, SYNE2, TGFB1, TGFBR3, THBS1, TKT, TXNIP, VCAN, VIM, XCL2

Column: Table1.docx-7-gene
Genes (99): ACTG1, AHSP, ALAS2, AREG, B2M, BLVRB, BNIP3L, BPGM, BSG, CA1, CXCL8, DCAF12, DPYD, EEF1A1, EPB42, FECH, FKBP8, FOS, GABARAPL2, GLRX5, GMPR, GSPT1, GUK1, GYPA, GYPB, GYPC, HAGH, HBA1, HBA2, HBB, HBD, HBG1, HBG2, HBM, HBQ1, HBZ, HEMGN, HLA-DRA, HMBS, IFIT1B, KRT1, LYZ, MIMS2, MKRN1, MPP1, MT-CO2, MYL4, NAMPT, NCOA4, PITHD1, PRDX2, RACK1, RBM38, RPL10, RPL10A, RPL11, RPL12, RPL13, RPL15, RPL18, RPL19, RPL26, RPL28, RPL29, RPL3, RPL32, RPL34, RPL39, RPL5, RPL7A, RPL9, RPS14, RPS15A, RPS18, RPS23, RPS24, RPS27, RPS27A, RPS3A, RPS4X, RPS8, RPS9, S100A4, S100A8, S100A9, SELENBP1, SLC25A37, SLC25A39, SLC4A1, SMOX, SNCA, SRGN, TENT5C, TMSB10, TMSB4X, TRIM58, TYROBP, UBB, VIM

Column: Table1.docx-8-gene
Genes (90): ACSL1, AFF3, AIF1, ANGPTL1, ANXA1, AOAH, AREG, ARHGAP24, ARHGAP26, BACH2, BANK1, BLK, CAMK2D, CARD11, CD37, CD79A, CD79B, CDK14, COL19A1, CST3, CXCL8, EBF1, EIF2AK3, FCER1G, FCHSD2, FCN1, FCRL1, FGD4, FNDC3B, FTH1, GAPDH, GNAQ, GNB5, GNG7, GP1BB, GSTP1, HERPUD1, HLA-DPB1, HLA-DQA1, IL1B, INPP4B, LGALS1, LRMDA, LST1, LTB, LYZ, MNDA, MS4A1, MTSS1, NIBAN3, NKAIN2, NRIP1, OSBPL10, P2RX5, PAX5, PCDH9, PLAUR, PLCB1, PLEKHG1, PLXDC2, PRKCB, PRKCE, PRKCH, RALGPS2, RILPL2, S100A10, S100A11, S100A4, S100A6, S100A8, S100A9, SAMSN1, SIPA1L3, SLC8A1, SLCO3A1, SNX29, SOD2, SP140, SPINK2, SRGN, STRBP, TCL1A, TPD52, TSPO, TYROBP, VCAN, VIM, VPREB3, WDFY4, ZCCHC7

Column: Table1.docx-9-gene
Genes (93): ACSL1, AFF3, ANXA1, AQP9, ARHGAP26, ATP13A3, ATP2B1, BACH2, BASP1, C1QTNF4, C5AR1, C9orf72, CALN1, CD69, CDK6, CHRM3, CRHBP, CTSS, CXCL8, DMXL2, DOCK4, EEF1B2, EREG, ERG, FCAR, FCN1, FGD4, FNDC3B, G0S2, HCK, HINT1, HNRNPA1, HSP90AB1, IL1B, INPP4B, KYNU, LAPTM4B, LDHB, LRBA, LTB, LYZ, MLLT3, MNDA, MSI2, MSRB3, NAMPT, NCF1, NKAIN2, NPM1, NRIP1, PELI1, PLAUR, PLXDC2, PRSS57, RAB31, RBM47, RERE, RPL10A, RPL3, RPL5, RPLP0, RPS12, RPS18, RPS2, RPS23, RPS3, RPS4X, RPS5, RPSA, S100A11, S100A12, S100A6, S100A8, S100A9, SAMSN1, SAT1, SIPA1L1, SKAP1, SLC11A1, SLC8A1, SPINK2, SPTBN1, SRGN, SSBP2, STMN1, TCF4, TET2, THBS1, TOX, TREM1, TYROBP, UBAP1, VCAN

Column: Table1.docx-10-gene
Genes (94): ACSL1, AFF3, ANXA1, ANXA2, AUTS2, BACH2, BCL2A1, C1QTNF4, CALN1, CD109, CD14, CD69, CDK6, CFD, CHRM3, CLEC7A, COTL1, CRHBP, CRIP1, CST3, CTSS, CXCL8, CYBA, ERG, FCER1G, FCN1, FGD4, FTH1, FTL, G0S2, HBB, HBG1, HINT1, HNRNPA1, HSP90AB1, IFI30, IL1B, INPP4B, KCNQ5, LAPTM4B, LDHB, LGALS1, LGALS2, LGALS3, LRBA, LST1, LTB, LYZ, MLLT3, MNDA, MSI2, MSRB3, NAMPT, NCF1, NCF2, NFKBIA, NKAIN2, NPM1, NRIP1, PLAUR, PPP1R16B, PRSS57, RERE, RNF220, RPL3, RPS4X, RPSA, S100A10, S100A11, S100A12, S100A4, S100A6, S100A8, S100A9, SAT1, SERPINA1, SH3BGRL3, SKAP1, SLC11A1, SMYD3, SOD2, SPINK2, SPTBN1, SSBP2, ST8SIA6, STMN1, STXBP2, TCF4, TOX, TSPO, TYMP, TYROBP, VCAN, ZNF521

Column: Table1.docx-11-gene
Genes (66): AHSP, ALDH1A2, ARHGAP20, C3orf22, C6orf141, CCDC196, CCL3, CD14, CD96, CEACAM3, CFAP57, CFAP69, CLEC4E, CLIC3, CRACD, CSF1R, CSTA, CXCR2, CYBB, DYSF, FAM163A, FCGR2A, FCGR3B, FOLR3, G0S2, GNLY, GZMA, GZMM, HAS2, HCAR3, HMOX1, HP, HSPA12A, IL1R2, IL7R, KRABD1, KYNU, LGALS2, LGALS3, LIPN, MMP16, MMP9, MNDA, NAV2, NFATC4, NKX2-3, PDE10A, PID1, PREX2, PROK2, PRR15, PRSS51, RBP7, RNF150, S100A12, S100A8, S100A9, S100P, SIRPB1, THBS1, THEMIS, TLR4, TNFAIP6, TPTE2, VCAN, WIPF3

Column: Table1.docx-12-gene
Genes (85): ANKRD30BL, AQP3, ASIC1, AXIN2, BCL11B, BMP6, BST1, BTK, CA6, CAMK4, CCR4, CD14, CD27, CD28, CD34, CD36, CD3D, CD3E, CD3G, CD40LG, CD86, CD8B, CLDN1, CLEC12A, CPVL, CSF1R, CSF2RB, CXCL2, DSC2, DUSP6, ECRG4, EDAR, EREG, FCGBP, FGL2, G0S2, GCSAM, GPR171, HLA-DQA1, ICOS, IL13RA1, IL1B, IL1RN, IL7R, KCTD12, KYNU, LEF1, LGALS2, LILRB2, LILRB3, LRP1, LRRN3, LYZ, MEF2C, MEFV, METRNL, MS4A7, NCOR2, NELL2, NLGN4X, PASK, PDE2A, PID1, PTGS2, PTX3, RAB25, RIN2, RNF157, RTN1, S100A12, SERPINA1, SHTN1, SIRPA, SIRPB2, SMIM24, SUSD4, TAFA1, TBC1D9, TCEA3, TFEC, THEMIS, TNFAIP2, TNIP3, UBASH3A, VSIG1

Column: Table1.docx-13-gene
Genes (78): ADRA2A, ALOX5, ALOX5AP, ANKRD13B, APOBEC3A, AQP9, ARHGAP24, B4GALT2, C3orf18, CAMK4, CCDC184, CD300E, CD3G, CD86, CENPVL3, CHST15, CLDN10, CLEC4E, CLEC7A, CSF1R, CSTA, CYBB, CYP2J2, DOK4, DYSF, EHD2, ETNK2, FBLN1, FCGR2A, FCN1, FGL2, FMOD, FOXB1, FPR1, G6PC3, GLS2, GPR65, GSTM5, HOXA7, HOXB5, IGF2R, IL32, IPCEF1, ISYNA1, KCNJ15, KYNU, LDOC1, LGALS2, LRP1, LRRK2, MEFV, MFAP4, MIXL1, MS4A6A, NDN, NEDD9, P3H3, PARP3, PDXP, PLD1, PLTP, PNMT, RAB31, RASSF4, RBP7, RETN, S100A12, S100A9, SAMHD1, SAPCD1, SERPINA1, SERPING1, SLC15A3, SLC22A17, THBS1, TREM1, UCHL1, VCAN

Column: Table1.docx-14-gene
Genes (82): ANXA5, ARHGAP24, ARK2C, AVP, BASP1, BCL11A, C1QTNF4, CD160, CFD, CLEC7A, CRHBP, CST3, CSTA, CYBB, DACH1, DMXL2, DOCK4, EMILIN2, EREG, ERG, F11, FABP6, FASLG, FCN1, FGFBP2, GNA15, GNAI1, GNLY, GRIK4, GZMH, HBEGF, HLA-DPA1, HLA-DRA, HLA-DRB5, HOGA1, IGSF6, IL23R, IL2RB, KIF19, KLRC1, KLRF1, KRT81, KRT86, KYNU, LGALS2, LGALS3, LGALS9, LGALS9B, LGALS9C, LGR6, LIM2, LINGO2, LMO2, LRMDA, LYZ, MS4A6A, MSRB3, NCF2, NICOL1, NKAIN2, NMUR1, PID1, PPP2R2B, PRF1, S100A12, S100A8, S100A9, S1PR5, SERPINA1, SH2D1B, SPINK2, SPINT2, SPTSSB, TBX21, THBS1, TMEM212, TNR, TNS3, VCAN, XCL1, XCL2, YBX3

Column: Table1.docx-15-gene
Genes (75): ABTB3, AQP9, ATP8B4, C19orf38, C5AR1, C9orf57, CALN1, CD14, CFD, COL19A1, CRHBP, CSF3R, CSTA, CTBP2, CXCL8, DACH1, DAZL, DOCK4, DOCK5, EBPL, EGFL7, ETS2, FAM111B, FCAR, FCER1G, FCN1, FCRL1, FCRL2, FCRL5, FCRLA, FFAR1, FGD4, FGL2, FYB1, G0S2, GALNT9, GNAI1, GNG3, HLA-DOB, HOPX, HRK, HTR3A, IGSF6, IL1B, IRAK3, ITGAX, KLHL14, LCP2, LGALS2, MNDA, MS4A1, PAX5, PLCB1, PLD5, POU2AF1, RFLNB, S100A12, SERPINA1, SLC8A1, SLCO3A1, SPINK2, SRGN, STX11, TCL1A, THBS1, TIMP1, TNFRSF13B, TNFRSF13C, TREM1, UGT8, VCAN, VPREB3, WDFY3, ZNF860, ZNRF1

Column: Table1.docx-16-gene
Genes (89): AFF3, AHR, ALKBH7, ANKRD18A, ANXA2, AREG, AUTS2, BACH2, BICDL2, BPI, BST2, C1QTNF4, CAMP, CD24, CD52, CD69, CD83, CEACAM6, CEACAM8, CEBPE, CHIT1, CLEC7A, CNTF, COL17A1, CRISP2, CRISP3, CST3, CTSG, CYRIA, DAPK1, DCST1, DEFA3, DEFA4, DNASE1L2, ELANE, EMILIN2, H3C8, HDAC9, HLA-DPB1, HLA-DQB1, HLA-DRA, HLA-DRB5, HS3ST5, IL1B, INPP4B, INSC, KYNU, LAPTM4B, LBP, LCN2, LDHB, LGALS2, LTF, LYPD8, MALT1, MAML2, MAML3, MEF2C, MMP8, MSI2, MYBPH, NEUROD2, OLFM4, OR2A7, PCOLCE2, PHACTR1, PKHD1, PLXDC2, PRKCH, PTGES, RETN, S100A10, SEMA4D, SLC11A1, SOX4, SPEF1, SPINK2, STOX2, SULF2, TACSTD2, TCN1, THBS1, TLE5, UBE2E2, USP36, VCAN, VIT, YBX3, ZNF331

Column: Table1.docx-17-gene
Genes (67): ANXA2, ANXA5, ARL5C, CCDC148, CD83, CFD, CLEC7A, COTL1, CRIP1, CSF3R, CST3, CXCL8, CYBB, CYGB, DBNDD1, DMRTA2, DMXL2, DNTT, FAT3, FCER1G, FCGRT, FCN1, FGD4, FNDC3B, FYB1, G0S2, GUCY2F, IFI30, IL1B, IRX1, KLF2, LGALS2, LRRC72, LSAMP, LYST, LYZ, MNDA, MUC4, NAMPT, NCF1, NFIL3, NPY, PLAUR, PLEK, PSAP, RAB31, RAG2, RBM47, S100A10, S100A11, S100A12, S100A6, S100A8, S100A9, SAMHD1, SAT1, SIPA1L1, SLC11A1, SLC35F4, SOAT2, SRGN, TREM1, TRPC5OS, TYMP, TYROBP, VCAN, ZNF536

Column: Table1.docx-18-gene
Genes (69): ACOT11, ARHGAP20, ARHGAP21, ARHGEF11, ARPP21, BLK, BLNK, CCDC175, CD79A, CDC14B, CHST15, CLIC3, CRACD, CYGB, DNTT, EBF1, EPGN, ESRRG, FAT3, FGD2, FGD5, GZMB, HFM1, IRF4, IRF8, IRX1, JCHAIN, LIMCH1, LRP6, LSAMP, MAGI1, MECOM, MICAL2, MME, MS4A1, MYO1D, NFIA, NIBAN3, NLGN1, NPTX2, NRP1, PACSIN1, PDE10A, PDGFRB, PDZD2, PPM1H, PREX2, PTCRA, PTGDS, RBMS3, RNLS, SCN3A, SLC22A15, SORBS1, SOX5, SPIB, SPIRE1, SYT1, TC2N, THRB, TJP2, TPST1, TRIB2, TRPM2, UGGT2, VPREB3, WWC2, ZFPM2, ZNF804A

Column: Table1.docx-19-gene
Genes (82): AEBP1, ARHGEF10L, ASGR2, BEND5, C3AR1, C5AR2, CATSPER1, CCDC102A, CCDC141, CD14, CD300C, CD300E, CD300LB, CD34, CD79A, CDC42EP1, CFH, CLEC10A, CLEC4D, COL4A5, COL6A2, CSTA, CTSF, CX3CR1, CYGB, CYP1B1, DPPA4, DPY19L2, DSG2, DYTN, EHD2, FCGR2B, FCGR3A, HK3, HOOK1, HOXA6, HP, HPSE, IGSF10, INSYN2A, KIF7, LAMB3, LGALS2, LGALS3, LIPN, LONRF3, MAFB, MAGI1, MAPK12, MARCO, MEFV, MFAP4, MPDZ, MTMR11, MYCT1, NOD2, OBSL1, OSCAR, PARD6B, PDE1A, PID1, PLA2G7, PLSCR4, PRKG2, PXDN, RBP7, S100A12, SCN3A, SDC2, SEMA6A, SERPINA1, SERPINB2, SIGLEC7, SLC24A4, SMIM24, TEX9, TLR8, VCAN, VPREB1, VWDE, WLS, ZNF667

Column: Table1.docx-20-gene
Genes (72): AHSP, ALDH1A2, BPI, C2orf66, CCDC196, CCL3, CD163, CD1D, CD86, CENPVL3, CGREF1, CHRDL1, CLEC4D, CLEC4E, CLIC3, CNMD, CREG2, CRISPLD1, CSTA, CYBB, DNAJC12, DOK4, ESYT3, FAT3, FCGR2A, FCN1, FOLR3, GNLY, GYG2, GZMA, GZMB, HCAR3, HMOX1, HOXB5, HP, HSPA6, IL32, KCNMB2, KYNU, LAMB3, LGALS2, LIPN, LRRC63, LRRTM3, MFAP2, MFAP4, MPEG1, MS4A1, MS4A6A, OLIG1, PID1, RBP7, RIMS1, RLN2, RNF150, S100A12, S100P, SDC2, SERPINA1, SERPINB2, SIGLEC9, SIRPB1, SLC15A3, TCEAL5, THBS1, TIE1, TLR8, TNFRSF4, TTC29, TUB, VCAN, WIPF3

Column: Table1.docx-21-gene
Genes (86): ADGRG1, AKR1C3, ARHGEF10L, BATF3, BLK, BSPRY, C1QA, C1orf53, CARD11, CCR7, CD247, CD28, CD34, CD6, CD79A, CES1, CLEC10A, CLIC3, CMBL, COL6A2, COXFA4L3, CPA3, CPVL, CRYGD, CSF1R, CST7, CTTNBP2, DYTN, EMP1, EPB41L3, EPHB2, EPHB3, FPR3, GAS2L3, GPC4, GPRC5A, GYPB, GZMA, GZMB, HAS1, HIP1R, HMGA2, IKZF3, IL7R, KCNK17, KRT18, LBH, LCK, LEF1, LGALS2, LRP6, LRRN3, LTF, MARCO, MEST, MME, MYEF2, NCOR2, NID1, NRG1, PDK4, PGLYRP1, PID1, PLA2G7, PYHIN1, RHBDL3, RNF152, RYR1, SASH1, SELENBP1, SEMA6B, SIGLEC1, SYN1, TCL1A, TM4SF19, TM4SF20, TMEM121B, TMEM176A, TMEM176B, TNNT1, TPPP3, TRIM36, VENTX, ZAP70, ZNF667, ZNF827
